Source: Rummagene, which extracts columns of genes from supplementary tables. Genes are given as human symbols even where the study used another organism, and not in the table's order.

Genes (117): ACADVL, ACAT2, ACLY, ACTBL2, AK2, ALDH18A1, ANKRD18A, ANP32B, APRT, ARF3, ARPC3, ARPC4, CCT4, CDC42, CNN2, CNTNAP4, COASY, CRYZ, CTPS1, CTTN, DCTN2, DDX17, DDX39B, DDX3X, DHX9, DNAJA2, ECH1, ENO1, ERBB4, ETFB, ETV6, G6PD, GART, GNAS, GSTP1, H1-0, HNRNPA2B1, HNRNPAB, HNRNPD, HSD17B4, HSP90B1, HSPE1-MOB4, ILF3, ITGB1, ITGB2, KRT17, KRT8, LAMP1, MATR3, MDH1, MSN, MYO1B, NAMPT, NPC2, NQO1, NUTF2, OTUB1, PADI2, PDIA4, PEDS1-UBE2V1, PPA1, PPIA, PPP1R18, PRPF19, PSMA1, PSMA3, PSMA6, PSMB5, PSMC5, PSME1, PTGES3, PYCR1, RAC1, RACK1, RBM14, RBMX, RECQL, RPL10, RPL10A, RPL11, RPL22, RPL27A, RPL31, RPL32, RPL8, RPL9, RPLP0, RPS12, RPS16, RPS27L, RPS6, RPS7, RUVBL1, RUVBL2, S100A6, SAE1, SEMA5B, SEPTIN2, SFN, SHMT2, SRSF6, SSR1, STIP1, SYNCRIP, SYNPO2, TALDO1, TARS1, TEX13C, TLN1, U2AF1, UBA1, USF2, VCP, VN1R5, VPS35, XRCC5, YWHAQ
Column: mmc1.docx-3-Gene

Paper: PMC12145718
